Paper: PMC12571864
Gene lists read by software from the paper's tables and supplementary files (Rummagene). Names were converted to human gene symbols, whatever the organism studied; row order is not kept.

Column: fimmu-16-1647807.nxml-Table_1-Gene
Genes (6): BUB1, BUB1B, CCNA2, CDK1, GAPDH, UBE2C

Column: Table1.docx-0-Table_S1_Molecular_docking_parameters
Genes (5): BUB1, BUB1B, CCNA2, CDK1, UBE2C
